Paper: PMC11218406
Source: Rummagene, which extracts columns of genes from supplementary tables. Genes are given as human symbols even where the study used another organism, and not in the table's order.

Column: 12864_2024_Article_10543.nxml-Table_4-distance_bp
Genes (28): QTMAN, TSHR, TRMT44, SORCS2, RHCE, CCDC190, ST8SIA4, ZNF622, KCTD8, GHITM, GULP1, PIK3C3, F11R, CTBP2, TSPAN8, GALNTL6, COL12A1, RGS12, PLCB4, RGS5, PDLIM5, THSD4, BBS7, PPP2R5C, SYT4, CPAMD8, PIGK, IMMP2L

Column: 12864_2024_10543_MOESM2_ESM.xlsx-Table_S1-Unnamed_6
Genes (233): TSPAN8, GTF2A1, POLN, EPHB1, ADAMTS4, PLVAP, SENP8, DIO3, BBS7, TACC3, PSKH2, GRAMD2A, TMEM38A, SLC9A9, SDHC, QTMAN, TSEN34, NIT1, ZNF622, TSHR, TBC1D14, SAP30, LRRCC1, EPS8L1, ACOX3, VSTM2B, GP6, NCR1, AK5, ST8SIA4, CEP128, SENP6, PPP1R12C, LENG9, NR2E3, ST6GALNAC5, MRPL34, ABRAXAS2, PPOX, TEX36, BABAM1, PPP6R1, MVB12A, HACL2, SLC1A6, CCDC190, OSCAR, MTFR1L, CDC42EP5, FAABTP, GULP1, MPZ, ARHGAP30, TMEM129, FCER1G, DDA1, RGS12, SELENON, HTRA3, MACO1, ASPNAT, FBXO33, HMGB2, PAK5, RGR, CDHR1, NSD2, PRPF31, CHERP, EXOSC9, GUF1, USE1, CASP14, ATP6V1G3, TARM1, UHMK1, TSTD1, TNNI3, GNPDA2, BST2, AFAP1, HSD17B7, WDR20, ZZZ3, NR1I3, NXNL1, NR2F6, USHBP1, DOK7, DOCK4, TTYH1, CPAMD8, LETM1, CLIC4, KLHDC9, EEF1AKMT2, HSPA6, GHITM, SMARCAD1, PAQR7, PTPRH, HSP90AA1, FAM53B, NOTCH3, TEKTL1, TOMM40L, PFDN2, TFPT, GALNTL6, THAP2, PTPRC, SH3TC1, SIN3B, STMN1, KCTD8, HMX1, SLAMF7, EDRF1, HAUS8, CD244, CPZ, AUNIP, FBXL7, FAM174A, LAIR1, LENG8, ABLIM2, COL12A1, CCNA2, RPS9, SYF2, NAF1, DDR2, CTBP2, MED26, GRPEL1, LRIT1, CFAP184, RSRP1, NELFA, TMC4, HGFAC, CCSER2, LRIT2, HPGDS, PLCB4, NUF2, SLBP, RETREG1, SYT4, E2F5, STON2, PARP6, LAMP5, ANO8, USF1, EPS15L1, PDLIM5, UAP1, LY9, PKM, TRMT44, F2RL3, RGS4, UFC1, MOK, RUNX3, DEDD, SLC35E1, LDLRAP1, RGS5, MYO10, PIGK, LGR5, MIA2, TADA2B, RHCE, FILIP1, MYO9B, YIPF7, DNAAF3, NECTIN4, SMIM7, TMEM86B, MAN1C1, SCRG1, BMPR1B, B4GALT3, BRSK1, PSAPL1, NLRP2, PPP2R3A, F11R, NWD1, USP21, ZRANB1, APOA2, THSD4, ATP6V0D2, ADRA2C, ANKLE1, TMEM50A, CFAP126, RDH13, CNOT3, CALR3, ZEB2, TNNT1, DYNC1H1, LRPAP1, NDUFA3, SORCS2, NDUFS2, TMEM221, PPP2R5C, CA3, MYO9A, GTPBP3, MBOAT7, VAC14, SYT5, PCP4L1, IMMP2L, ZFC3H1, OCEL1, SYDE1, ABHD8, HSPBP1, ARHGAP15, LENG1, GALNT7, CDC50A, PIK3C3

Column: 12864_2024_10543_MOESM3_ESM.xlsx-gene_entrezid-Gene; 12864_2024_10543_MOESM4_ESM.xlsx-gene_entrezid-Gene
Genes (226): TTYH1, NR1I3, ST6GALNAC5, RHCE, TNNI3, ZFC3H1, CASP14, SLC9A9, FILIP1, TACC3, GTF2A1, CEP128, TSTD1, MYO10, HMGB2, ZRANB1, NUF2, HPGDS, MTFR1L, PCP4L1, CD244, SDHC, NDUFS2, PPP2R5C, PIK3C3, PTPRC, LRPAP1, LRRCC1, LDLRAP1, CHERP, PKM, TEKTL1, STMN1, LGR5, DEDD, AK5, SAP30, ASPNAT, POLN, GNPDA2, NCR1, FAM53B, BMPR1B, CFAP184, ST8SIA4, TMEM221, RUNX3, SMARCAD1, SENP8, EPS15L1, LETM1, GRPEL1, AFAP1, CNOT3, EDRF1, HSP90AA1, RGR, SYT4, SYDE1, SLC35E1, FAM174A, LRIT2, PPP1R12C, PARP6, ADAMTS4, GULP1, TADA2B, ADRA2C, GALNTL6, USHBP1, LENG8, GHITM, UAP1, DNAAF3, TMEM129, LENG1, MAN1C1, ZEB2, RGS5, PIGK, SIN3B, F11R, HSPA6, CFAP126, PPP6R1, SMIM7, TMEM50A, LENG9, DIO3, TSEN34, IMMP2L, PTPRH, ATP6V1G3, HAUS8, PRPF31, SLAMF7, CALR3, TSPAN8, UHMK1, MVB12A, E2F5, COL12A1, ARHGAP15, FBXO33, CCDC190, ACOX3, SH3TC1, SORCS2, STON2, YIPF7, TOMM40L, MOK, CCNA2, NELFA, PFDN2, USF1, USP21, BBS7, ARHGAP30, PPOX, HMX1, LAMP5, MBOAT7, DOCK4, DOK7, DYNC1H1, KCTD8, HGFAC, GUF1, TBC1D14, DDR2, PDLIM5, FAABTP, NIT1, USE1, LAIR1, TSHR, CPAMD8, CDC42EP5, OSCAR, SYF2, CCSER2, HSPBP1, EPHB1, TMEM86B, VSTM2B, BRSK1, VAC14, LRIT1, SLBP, NLRP2, CDC50A, LY9, PLVAP, MIA2, CTBP2, RDH13, GTPBP3, CA3, PSKH2, TEX36, KLHDC9, UFC1, OCEL1, ANO8, DDA1, ZNF622, TMC4, MRPL34, NWD1, RGS12, PLCB4, HTRA3, FBXL7, MYO9B, MYO9A, PPP2R3A, PSAPL1, WDR20, RPS9, BST2, MPZ, THAP2, QTMAN, GP6, F2RL3, AUNIP, MED26, NECTIN4, NR2F6, EPS8L1, CPZ, PAK5, HSD17B7, NDUFA3, TFPT, ZZZ3, NXNL1, EXOSC9, SYT5, ATP6V0D2, GALNT7, BABAM1, SENP6, FCER1G, TRMT44, ABHD8, ANKLE1, NAF1, ABLIM2, CLIC4, NR2E3, TARM1, TNNT1, THSD4, PAQR7, APOA2, RSRP1, SCRG1, NOTCH3, B4GALT3, HACL2, CDHR1, SLC1A6, TMEM38A, RGS4

Column: 12864_2024_10543_MOESM5_ESM.xlsx-Table_S4-Unnamed_2
Genes (25): PLCB4, CCDC190, TSPAN8, COL12A1, THSD4, RHCE, CPAMD8, TRMT44, ZNF622, PIGK, GULP1, GHITM, BBS7, GALNTL6, QTMAN, RGS5, EPHB1, PPP2R5C, RGS12, SYT4, CTBP2, PIK3C3, KCTD8, SORCS2, PDLIM5
